Source: Rummagene, which extracts columns of genes from supplementary tables. Genes are given as human symbols even where the study used another organism, and not in the table's order.

Genes (11): C2, C3, C4A, SUPT20H, C12orf57, C9, C6, BBS9, C5, C7, PLAC8
Column: pone.0284519.pdf-1-ID; pone.0284519.pdf-2-ID

Paper: PMC10351719
